Gene lists read by software from the paper's tables and supplementary files (Rummagene). Names were converted to human gene symbols, whatever the organism studied; row order is not kept.

Genes (9): CD4 CD8A CD34 CD59 CASP3 CD38 KLRB1 KIT PTPRC
Column: 13287_2015_Article_272.nxml--CD_marker
Caption: has been readily utilized for clinical purposes enriching the populations of progenitors and HSCs [**1**]  Surface profile of HSCs in mouse and human [7]CD3CD4CD8CD11bCD11cCD34CD38CD45RCD59CD117CD161SCA-1Gr1Ter119

Paper: PMC4715306
